Paper: PMC3322132
Gene lists read by software from the paper's tables and supplementary files (Rummagene). Names were converted to human gene symbols, whatever the organism studied; row order is not kept.

Column: pone.0033851.s005.xls-Table_S1-Unnamed_0
Caption: enriched for and sequenced, and 57 annotation transcripts and 20 unknown transcripts were characterized (**Table S1**)  Different expression gene identified by SSH.(XLS)  Click here for additional data file
Genes (36): ARL14EP DACH1 SEC61A1 CANX GANC TNPO1 NFRKB RALGAPA1 BCL7A SEMA6D TAF9 TEAD1 PDE6C ARMC1 TSPAN7 PIK3R1 ASNS TNRC6C DIAPH1 KIF21A BCL2L13 FAM131B CACNA1C DDA1 PCDH17 TRA FGFR3 KDM6A NOC4L SALL1 IL1RAPL1 VEGFA TGFBRAP1 USP10 WAC CASK

Column: pone.0033851.s006.xls-Sheet1-Unnamed_4
Caption: small GTPase mediated signal transduction, G-protein coupled receptor protein signaling pathways, and so forth (**Table S2**)  GO distribution of different expression gene.(XLS)  Click here for additional data file
Genes (23): SMAD7 TEAD1 USP10 CACNA1C DACH1 PCDH17 BCL2L13 VEGFA TAF9 PIK3R1 CANX NFRKB SEC61A1 ASNS GANC DIAPH1 TNPO1 IL1RAPL1 FGFR3 RALGAPA1 SALL1 PDE6C DDA1

Column: pone.0033851.s010.xls-384_snp_used_for_illunima_array-Unnamed_2
Caption: genes selected according to previous reports [18], [22]–[26], [35], [36], [38], [51], [52], [63] (**Table S6**)  384 SNPs used for Illunima array.(XLS)  Click here for additional data file
Genes (18): VLDLR PRLR COMT ANP32A SCG2 NPY PRL PARK7 NCAM1 VIPR1 CTNNB1 UFM1 STMN1 CNTN1 VIP DIO2 RALGAPA1 RAD21
